Paper: PMC7856776
Source: Rummagene, which extracts columns of genes from supplementary tables. Genes are given as human symbols even where the study used another organism, and not in the table's order.

Column: 40959_2021_92_MOESM1_ESM.docx-0-Unnamed_0
Caption: Additional file 1. Supplementary Table 1. List of proteins included in CVDIII and ONCII panels
Genes (71): ALCAM, ANPEP, AXL, AZU1, CASP3, CCL15, CCL16, CCL2, CCL24, CD163, CD93, CDH5, CHI3L1, CHIT1, CNTN1, COL1A1, CPA1, CPB1, CSTB, CTSD, CTSZ, CXCL16, DLK1, EGFR, EPHB4, FABP4, FAS, GDF15, GP6, GRN, HSPG2, ICAM2, IGFBP1, IGFBP7, IL17RA, IL1R1, IL1R2, IL6R, ITGB2, KLK6, LTBR, MB, MEPE, MMP2, MMP3, MMP9, MPO, PCSK9, PECAM1, PGLYRP1, PLAUR, PON3, PRTN3, RARRES2, RETN, SCGB3A2, SELE, SELP, SFTPD, SPON1, SPP1, TFF3, TIMP4, TNFRSF10C, TNFRSF11B, TNFRSF14, TNFRSF1A, TNFRSF1B, TNFSF13B, TREML2, TRRAP

Column: 40959_2021_92_MOESM1_ESM.docx-0-Unnamed_2
Caption: Additional file 1. Supplementary Table 1. List of proteins included in CVDIII and ONCII panels
Genes (73): ABL1, ADAM8, ANXA1, AREG, CA9, CCN1, CD160, CD207, CD27, CD48, CD70, CDKN1A, CEACAM1, CPE, CRNN, CTSV, CXCL13, CXCL17, DLL1, EGF, EPHA2, ESM1, FADD, FCRLB, FGFBP1, FLT4, FOLR1, FOLR3, FURIN, GPC1, GPNMB, GZMB, GZMH, HGF, ICOSLG, IFNGR1, IGF1R, IL6, ITGAV, ITGB5, KITLG, KLK11, KLK13, LY9, LYN, LYPD3, MIA, MSLN, NECTIN4, PODXL, PPY, RET, RSPO3, S100A11, S100A4, SCAMP3, SDC1, SEZ6L, SPARC, TCL1A, TGFA, TGFBR2, TLR3, TNFRSF19, TNFRSF4, TNFRSF6B, TNFSF10, TNFSF13, TXLNA, VIM, WFDC2, WIF1, XPNPEP2
